Gene lists read by software from the paper's tables and supplementary files (Rummagene). Names were converted to human gene symbols, whatever the organism studied; row order is not kept.

Genes (6): CCN1, CCN2, CCN3, CCN4, CCN5, CCN6
Column: ijmm-36-06-1451.nxml--Official_name
Caption: several names associated with its structures or functions, the official nomenclature has been recommended (**Table I**)  Nomenclature of the CCN family of proteinsCCN1CCN2CCN3CCN4CCN5CCN6

Paper: PMC4678164
